Paper: PMC8191179
Source: Rummagene, which extracts columns of genes from supplementary tables. Genes are given as human symbols even where the study used another organism, and not in the table's order.

Column: v1.xml-Table_2-Protein
Genes (20): ANGPT1, CA3, IL36R, IGFBP6, CRTAC1, ICAM3, KIT, CD40LG, THPO, AMBP, CR2, NPPB, SPARCL1, SELPLG, ACE2, CD46, APOM, CD84, AGRP, IL18

Column: v1.xml-Table_3-Protein
Genes (30): NCAM1, TIMP1, CA1, FABP2, GDF2, XCL1, HAO1, CTSL, NPPB, FAP, PTX3, LCN2, IL27, CD4, DPP4, FGF21, ADM, IL6, SAA4, TNFRSF10B, TPO, LPL, BOC, FCGR2A, OSMR, SERPINA5, VEGFD, SOD2, CNDP1, CA3
